Gene lists read by software from the paper's tables and supplementary files (Rummagene). Names were converted to human gene symbols, whatever the organism studied; row order is not kept.

Genes (459): AARS2, ACTN1, ADAMTSL4, AKIRIN1, AKR1C1, AKR1E2, ALG6, ANGEL1, ANKHD1, ANKRD36, ANKRD36B, APH1A, APH1B, ARGLU1, ARHGAP4, ARHGEF19, ARL17B, ARSD, ARSJ, ATG7, ATP2A2, ATP6V1C2, B3GNT4, BARD1, BBS5, BCAT1, BCL11A, BCL2L11, BMPR1B, BRD8, BTG1, BTNL9, C19orf44, C5, C5orf34, C9orf40, CALU, CAPRIN2, CASP2, CAV1, CAV2, CBFA2T2, CBS, CBX5, CBX7, CCDC125, CCDC14, CCHCR1, CD44, CD93, CDC27, CDC42, CDC50A, CDC7, CDH6, CDK6, CDKN2A, CDKN2C, CELSR3, CEP70, CFL1, CHAF1A, CHAF1B, CHCHD5, CHDH, CHM, CLCN5, CLGN, CNST, CNTLN, CNTRL, COL12A1, COL4A6, CPAP, CRBN, CREB3L4, CUL9, CXCL14, CYP2E1, CYP4X1, DCP1B, DDB2, DDX46, DENND2D, DGKH, DHFR, DHRS7, DIP2C, DLAT, DLG3, DLX1, DLX3, DMXL1, DNAJC3, DNER, DNM1L, DOCK9, DONSON, DSG1, DUT, DYNC1H1, DYRK1A, DZIP3, E2F2, ECHDC2, EDNRA, EHD2, EHMT1, EML1, ENPP5, ERAP1, EXD2, EXOC5, EZH1, EZH2, F2RL1, FAAH2, FAM111A, FAM111B, FAM3B, FAM53B, FAM91A1, FARSB, FBXO3, FBXW2, FERMT2, FGFR1OP2, FLT1, FOXF2, FOXRED2, FSCN1, FYRD1, FZD3, GBP4, GFPT1, GGA2, GKAP1, GLS2, GLUD1, GLUD2, GMFB, GOLT1B, GPC2, HAPSTR1, HAUS5, HDHD2, HELLS, HENMT1, HIBCH, HIRIP3, HLTF, HMGA2, HMGB2, HMGN2, HNRNPA3, HNRNPH1, HNRNPH3, HP1BP3, HSD17B12, ICAM4, IDS, IFT56, IGSF11, IGSF9, IL11, IL17RB, IL24, IL31RA, ING3, INPP1, INPP5A, INPP5F, IPO5, IRS1, ISOC1, JKAMP, KCNS1, KIF13A, KIRREL1, KLC1, KLF7, KLHL35, KLK10, KLK8, KNTC1, KPNA3, KTN1, LIG1, LMO4, LMTK1, LRIG2, LRRC41, LRRD1, LYPLA1, MANEAL, MAP2, MAP4K5, MAP7D2, MAP7D3, MASP1, MAT2A, MBD4, MCFD2, MCM2, MCM3, MCM5, MCM6, MCM8, MDM2, ME1, MECOM, MEI1, MEIS1, MESP2, MGA, MKLN1, MLH1, MLLT10, MLLT6, MMP10, MPRIP, MPZL1, MRPL15, MRPS25, MRPS27, MSRA, MTDH, MTMR1, MTMR2, MTSS1, MXD3, MXRA7, MYO1B, MYO3A, MYO5A, MYOF, MZF1, NAMPT, NAV1, NAV3, NCK1, NDFIP1, NEDD1, NEDD4L, NEFH, NEURL1B, NFIA, NFIC, NHLRC3, NIPAL3, NKTR, NOL12, NOTCH1, NPM3, NRP2, NT5E, NUP210, NUP62, NUP62CL, NUSAP1, OGFOD1, OLFM1, PAFAH1B2, PANX1, PAPPA, PAX1, PCDH18, PCDHGB7, PCNA, PCYOX1L, PDGFB, PDIK1L, PDXK, PDZD8, PHF19, PHIP, PIK3R3, PLAC8, PLEKHG4, PNO1, POGLUT1, POLA1, POLH, POU3F1, POU3F3, POU4F1, PPFIBP1, PPM1D, PRDM15, PRELID2, PRIM1, PRKAB2, PRKCE, PRKG1, PROCR, PRR5, PRRC2B, PSIP1, PSPC1, PTGR3, PTK7, PTMA, PTPN9, PTPRS, PTTG1, PWP1, QSOX1, QTMAN, RAB11FIP4, RAB1A, RAB2A, RAB3B, RAB5C, RANBP17, RASSF8, RBBP4, RBBP7, RBM12B, RBM17, RBMXL1, RFC5, RFX5, RGS20, RIBC2, RIPK2, RMI1, RNF217, RNF32, RNF44, ROCK1, RORB, RPA2, RRAS2, RRM1, RTN4, S1PR5, SAMD4A, SAP30L, SAXO6, SCAI, SCAMP1, SCPEP1, SEC61G, SEMA4D, SERINC3, SETD3, SETD5, SETMAR, SFPQ, SGIP1, SHC1, SIM2, SLC17A5, SLC25A29, SLC35F5, SLC44A2, SLC6A15, SLC7A1, SLC7A8, SLC9A7, SLFN13, SMARCA2, SMARCA4, SMC1A, SMC1B, SMC2, SMOX, SMTN, SNTB1, SNX1, SNX6, SOX30, SP1, SPAG9, SPOCK1, SRPK2, SRSF10, SRSF6, SSH1, SSX2IP, STAG3, STAT5A, STIP1, STRN, SUSD4, SUZ12, SVIP, SYCE2, SYCP2, SYK, SYNE1, SYNGR3, TACO1, TAF7L, TBC1D8, TCP11, TDRD10, TESK2, THBS1, TIA1, TIMELESS, TIMM23, TLE4, TLK1, TMC8, TMED10, TMEM150A, TMEM65, TMEM80, TRIM45, TRIM56, TRNAU1AP, TSC1, TTC7B, TWIST2, TXNDC16, TXNRD1, TYMS, U2AF1, UBE2F, UEVLD, UNG, UPB1, USP19, USP2, USP37, USP4, VPS13A, WDR26, WFDC1, WLS, WNK3, XKR6, XRCC1, YIPF6, YME1L1, YPEL1, ZBTB40, ZBTB5, ZCWPW1, ZDHHC23, ZDHHC24, ZDHHC9, ZFP3, ZFP62, ZMAT1, ZNF10, ZNF134, ZNF367, ZNF420, ZNF541, ZNF614, ZNF655, ZNF658, ZNF667, ZNF740, ZNF783, ZPBP2, ZYG11A
Column: Table_2.xlsx-p53_target_genes-NAME
Caption: Click here for additional data file

Genes (27): CAV1, CAV2, CD44, CDC42, DOCK9, EDNRA, FGFR1OP2, FLT1, INPP1, INPP5A, INPP5F, IRS1, KIRREL1, NCK1, NRP2, PDGFB, PIK3R3, PRKCE, RAB5C, ROCK1, SHC1, SNX1, SNX6, STAT5A, STRN, SYK, YIPF6
Column: Table_5.xlsx-Cluster_1-node
Caption: Click here for additional data file

Genes (58): ACTN1, ATG7, BTG1, CBX7, CDC7, CHAF1A, CHAF1B, CHM, DENND2D, DHFR, DONSON, DUT, EXOC5, EZH1, FANCL, HELLS, HLTF, HNRNPA3, HNRNPH1, HNRNPH3, LIG1, MCM2, MCM3, MCM5, MCM6, MCM8, ME1, MLH1, MYO5A, NAMPT, NT5E, NUSAP1, PCNA, PHF19, POLA1, POU3F1, PRIM1, PSPC1, RBBP4, RFC5, RMI1, RPA2, RRM1, SFPQ, SMARCA2, SMARCA4, SMC1A, SMC1B, SMC2, SP1, SSX2IP, STAG3, SUZ12, TIMELESS, TYMS, UBE2F, UNG, XRCC1
Column: Table_5.xlsx-Cluster_2-node
Caption: Click here for additional data file

Genes (38): AKR1C1, APH1A, APH1B, ATP2A2, BARD1, CDC27, CDK6, CDKN2A, CDKN2C, CRBN, CYP2E1, DDB2, DNER, E2F2, EZH2, GFPT1, GLS2, GLUD1, GLUD2, KLC1, MDM2, MRPS25, MRPS27, NEURL1B, NFIC, NOTCH1, NUP210, NUP62, POGLUT1, POLH, PPM1D, PRKAB2, PRR5, PTTG1, RBBP7, SPAG9, TMED10, TSC1
Column: Table_5.xlsx-Cluster_3-node
Caption: Click here for additional data file

Paper: PMC10110890
